Paper: PMC12347844
Gene lists read by software from the paper's tables and supplementary files (Rummagene). Names were converted to human gene symbols, whatever the organism studied; row order is not kept.

Column: main.nxml-Table_1-Gene
Genes (16): SLC4A1 CLDN16 OXGR1 GRHPR SLC26A1 HOGA1 CASR SLC7A9 SLC3A1 XDH KCNJ1 APRT AGXT SLC34A1 SLC2A9 SLC34A3
